Paper: PMC12520008
Source: Rummagene, which extracts columns of genes from supplementary tables. Genes are given as human symbols even where the study used another organism, and not in the table's order.

Column: ott-18-1125.nxml-Table_4-Target_Point
Genes (7): CD19, CD22, CD33, EGFR, ERBB2, TNFRSF17, TNFRSF8
